Paper: PMC12294067
Source: Rummagene, which extracts columns of genes from supplementary tables. Genes are given as human symbols even where the study used another organism, and not in the table's order.

Column: cimb-47-00547.nxml-Table_1-Gene
Genes (5): BMAL1, BMAL2, CLOCK, PER1, PER3
